Paper: PMC11754234
Source: Rummagene, which extracts columns of genes from supplementary tables. Genes are given as human symbols even where the study used another organism, and not in the table's order.

Column: fonc-14-1515387.nxml-Table_2-mRNA
Genes (15): ACTB, MAPK1, COL2A1, COL4A4, PIK3CA, PIK3R4, COL4A1, PIK3CD, PIK3R1, COL4A6, PIK3CG, MAPK3, MAP2K2, PIK3CB, COL1A1

Column: fonc-14-1515387.nxml-Table_5-Protein_ng_mL
Genes (6): PIK3CA, COL1A1, MAPK3, PIK3R1, COL4A1, PIK3CG
